Paper: PMC8440634
Source: Rummagene, which extracts columns of genes from supplementary tables. Genes are given as human symbols even where the study used another organism, and not in the table's order.

Column: 41598_2021_97115_MOESM1_ESM.docx-0-CYP3A4
Caption: 193 composite targets of ginseng leaves, lung cancer and immunity (Fig. 2A) (Supplementary Table **S1**)  Supplementary Table S1
Genes (19): MYC RB1 CHEK2 STAT3 TNF IL1B CDKN1A EGF CCND1 ERBB2 NR1I2 EGFR AKT1 CASP8 TERT IFNG VEGFA BAX TP53

Column: 41598_2021_97115_MOESM1_ESM.docx-0-CAV1
Caption: 193 composite targets of ginseng leaves, lung cancer and immunity (Fig. 2A) (Supplementary Table **S1**)  Supplementary Table S1
Genes (19): IRF1 STAT1 PPARG NOS2 MMP1 PLAU CCL2 RELA CXCL8 RAF1 NFE2L2 RARB CD40LG MPO SPP1 NFKBIA TOP2A IGF2 ERBB3

Column: 41598_2021_97115_MOESM1_ESM.docx-0-BCL2
Caption: 193 composite targets of ginseng leaves, lung cancer and immunity (Fig. 2A) (Supplementary Table **S1**)  Supplementary Table S1
Genes (19): HIF1A FGF2 ICAM1 PTGS2 MMP9 MMP2 IGF1R GSTP1 AR CYP1A1 JUN HSPB1 IDH1 AHR CYP1B1 CASP3 MAPK1 HMOX1 GSTM1

Column: 41598_2021_97115_MOESM1_ESM.docx-0-KDR
Caption: 193 composite targets of ginseng leaves, lung cancer and immunity (Fig. 2A) (Supplementary Table **S1**)  Supplementary Table S1
Genes (19): CDK1 ABCG2 RARA IGFBP3 ALOX5 NOS3 RASSF1 BCL2L1 BIRC5 E2F1 CASP9 NQO1 MAPK8 IL2 GJA1 ADRB2 PARP1 IL2RA TOP1

Column: 41598_2021_97115_MOESM1_ESM.docx-0-PGR
Caption: 193 composite targets of ginseng leaves, lung cancer and immunity (Fig. 2A) (Supplementary Table **S1**)  Supplementary Table S1
Genes (19): RXRA PRSS1 COL1A1 IL1A ROCK1 IKBKB HSP90AA1 MAP2K4 SOD1 MCL1 SERPINE1 E2F2 CCNB1 FOS EPHX1 CHUK ODC1 PRKCA COL3A1

Column: 41598_2021_97115_MOESM1_ESM.docx-0-CYP19A1
Caption: 193 composite targets of ginseng leaves, lung cancer and immunity (Fig. 2A) (Supplementary Table **S1**)  Supplementary Table S1
Genes (19): HSPA5 FANCF SLPI PSEN2 PON1 F3 NR3C2 RUNX2 RASA1 CTSD HSF1 CXCL10 CASP1 PTGS1 MMP3 PRKCB LGALS3 FGF1 THBD

Column: 41598_2021_97115_MOESM1_ESM.docx-0-VCAM1
Caption: 193 composite targets of ginseng leaves, lung cancer and immunity (Fig. 2A) (Supplementary Table **S1**)  Supplementary Table S1
Genes (19): NCOA2 SCN5A CLDN4 HPSE CYP1A2 DPP4 F2R PLAT SLC6A2 IL6ST ACP3 AKR1C3 HSD11B1 PTPN1 SELE KCNH2 PPARA CXCL2 F7

Column: 41598_2021_97115_MOESM1_ESM.docx-0-HSD11B2
Caption: 193 composite targets of ginseng leaves, lung cancer and immunity (Fig. 2A) (Supplementary Table **S1**)  Supplementary Table S1
Genes (19): HK2 AKR1B1 INSRR PPARD DUOX2 SCD ACP1 GRIN2B SLC2A4 ROCK2 LGALS4 CXCL11 ELK1 NCF1 RUNX1T1 PTGER3 ACACA SULT1E1 ADCYAP1

Column: 41598_2021_97115_MOESM1_ESM.docx-0-CHRM1
Caption: 193 composite targets of ginseng leaves, lung cancer and immunity (Fig. 2A) (Supplementary Table **S1**)  Supplementary Table S1
Genes (19): RARG FKBP1A COLQ PPP3CA RORC TNKS ADRA1B CES2 ATP1A1 TACR2 MAOB LGALS8 IL10RB EIF6 PTGES GCK POR CALCRL PSMD3

Column: 41598_2021_97115_MOESM1_ESM.docx-0-CAPN1
Caption: 193 composite targets of ginseng leaves, lung cancer and immunity (Fig. 2A) (Supplementary Table **S1**)  Supplementary Table S1
Genes (12): HRH3 NPY1R NR1I3 HRH4 NPY5R PTAFR PSMG1 OPRD1 NPEPPS CNR2 FFAR1 LIPE

Column: 41598_2021_Article_97115.nxml--Name
Caption: active ingredients. The docking protein data were downloaded from the PDB database, which was STAT**3**  Docking scores of the active ingredients of ginseng leaves with their potential targetsSTAT3AKT1TNFTP53JUNMAPK1
Genes (15): MAPK1 IL1B MYC CDKN1A CCND1 VEGFA STAT3 RELA AKT1 TNF IL2 EGFR JUN TP53 HSP90AA1

Column: 41598_2021_Article_97115.nxml--Targets
Genes (6): MAPK1 TP53 TNF STAT3 AKT1 JUN
